Paper: PMC8395163
Gene lists read by software from the paper's tables and supplementary files (Rummagene). Names were converted to human gene symbols, whatever the organism studied; row order is not kept.

Column: ijms-22-08498.nxml--Unnamed_7
Caption: genomic variation profiling (list of existing SNVs or indels) of SARS-CoV-2 is summarized in **Table 2**  Genomic variation profile (SNVs and indels) of SARS-CoV-2 by targeted DNA-seqAlt. CodonCTTGGTCGTGTTTTAAAGAGACGAGTACAT
Genes (6): ITGA2B, MPG, CGA, UGT8, CAT, AGA
